Source: Rummagene, which extracts columns of genes from supplementary tables. Genes are given as human symbols even where the study used another organism, and not in the table's order.

Genes (277): ABCC5 ABHD17C ACSL1 ADAM28 ADGRG3 ADGRG6 ADORA2A AIG1 AKR7L ALAS2 ALOX12 ALOX5 ANKH ANPEP AOAH APP AQP9 AREG ARG1 ARL11 ASF1B AURKB B3GNT5 BMP1 BTG3 C1QA C1QC CA13 CA4 CADM1 CCL17 CCL2 CCL20 CCL22 CCL23 CCL3L1 CCL4 CCL8 CCNB1 CCNB2 CCNF CD209 CD24 CD244 CD274 CD36 CD59 CDA CDC42EP2 CDCA3 CDCP1 CDH2 CEBPA CEBPB CECR2 CEMIP CENPE CHI3L2 CHPT1 CHST3 CKAP2L CLEC2B CLEC5A COXFA4L3 CSF3 CST3 CXCL13 CXCL14 CXCL2 CXCR4 DAB2 DCSTAMP DGKH DLGAP5 DLL1 DMXL2 DTX4 DUSP1 DUSP4 DUSP5 E2F7 EBI3 EDNRB ELL2 ENPP2 ENTPD7 EPAS1 ESPL1 ETV7 F3 FABP6 FCER1A FGD2 FILIP1L FJX1 FLT1 FN1 FURIN G0S2 GBP4 GIMAP2 GLIS1 GMPR GNLY GPR162 GUCY1B1 HAL HBEGF HBM HEBP1 HHLA2 HIP1 HOPX HRH2 HS6ST1 HTR7 HTRA1 IDO1 IER3 IGF1 IL10 IL12A IL15RA IL18 IL19 IL1A IL1R1 IL1R2 IL1RAP IL23R IL33 IL6 IL7 INHBA IRAK3 IRS1 ISG20 JCHAIN KCNE3 KCNJ15 KCNK13 KCNT1 KIF11 KIF15 KIF18B KIF23 KIF4A KIFC3 KLF5 LAG3 LAMB1 LGALS1 LGALS3 LIPA LTA4H LTB4R LYZ MAOA MARCO MEFV MKI67 MMP13 MMP19 MMP2 MOCOS MPEG1 MPO MRC2 MS4A2 MS4A4A MS4A7 MSC MSR1 MTFR2 NAAA NFKBIA NFKBIZ NLRP12 NRP1 NUAK1 OLR1 OSM P4HA2 PADI2 PAPSS2 PAQR5 PDPN PF4 PFKFB3 PHLDA1 PKIG PLAC9 PLAUR PLEK PLXNA1 PMAIP1 PNP PORCN PPM1J PRCP PRSS23 PTGES PTGS2 PTPRO PVR PYY RCAN1 RETN RGCC RGS16 RGS17 RND3 RNF128 S100A12 S100A8 S100A9 SAA1 SAA4 SAMD4A SCD SCIN SCN2B SDC3 SDS SELENOP SEMA3C SERPINB10 SERPINB2 SIGLEC1 SLAMF9 SLC16A6 SLC18A1 SLC22A3 SLC27A6 SLC2A3 SLC39A14 SLC41A2 SLC7A8 SLCO2B1 SNCG SNX9 SOCS1 SOD2 SPAG5 SPRED3 STX3 SYNPO2 TACC2 TFRC TGFA TGFBI TGFBR3 TGM2 TGM3 THBD TLR8 TLR9 TMEM120B TMEM51 TNF TNFAIP3 TNFAIP6 TNFRSF9 TNFSF11 TNS4 TOP2A TRAF3IP2 TREM2 TSPAN4 UBD UPB1 VCAM1 VCAN WNT5A WNT7B ZMYND15 ZNF697
Column: supp_g3.116.028290_TableS4.xlsx-Sheet1-Unnamed_3; supp_g3.116.028290_TableS4.xlsx-Sheet1-Unnamed_6
Caption: Supplemental Material

Genes (23): ACSL1 B2M CD24 CD59 CEBPA CFD IFNG IL10 IL1A IL1R1 IRF1 IRF3 KIT LYZ NFKBIA NFKBIZ TLR10 TLR3 TLR4 TLR6 TLR7 TLR8 TLR9
Column: supp_g3.116.028290_TableS10.xlsx-Sheet1-Table_S10_Detailed_information_of_primers_used_in_qPCR_assay
Caption: Supplemental Material

Genes (22): ACSL1 CD24 CD59 CEBPA CFD IFNG IL10 IL1A IL1R1 IRF1 IRF3 KIT LYZ NFKBIA NFKBIZ TLR10 TLR3 TLR4 TLR6 TLR7 TLR8 TLR9
Column: supp_g3.116.028290_TableS11.xlsx-Sheet1-Table_S11_Detailed_information_of_ΔCt_measured_by_qRT-PCR; supp_g3.116.028290_TableS12.xlsx-Sheet1-Table_S12_Fold_change_between_poly_I_C_stimulation_and_control_PBMC_per_sample_measured_by_qPCR_and_RNA-Seq
Caption: Supplemental Material

Genes (25): ADAM28 ADGRG3 AIG1 AKR7L ANPEP AREG C1QA C1QC CXCL14 ENPP2 G0S2 IL1R1 IL1R2 JCHAIN KCNJ15 LAG3 PADI2 PTGES SAA1 SAA4 SDC3 SERPINB10 SLC7A8 TGM3 TREM2
Column: 1267.nxml--Gene_Name
Caption: and 16 downregulated genes; detailed information on these common DE genes is shown in **Table 1**  Detailed information of the 33 common significantly DE genes in response to poly I:C stimulation in Dapulian and LandraceDC (FPKM)ADAM28AIG1AKR7LAPNAREGC1QAC1QCCH242-168I5.2CXCL14DMBENPP2—IL1R2G0S2GPR97IGJIGLV-9IL1R1-KCNJ15LAG3PADI2PCD1APCD1BPTGESSAA1SAA4SDC3SERPINB10SLC7A8TGM3TREM2

Genes (811): A2M ABCC3 ABCG1 ABHD17C ABL2 ABTB2 ACCS ACKR3 ACKR5 ACP3 ACSL1 ACSS3 ACTA2 ACVR2B ADAM28 ADAP2 ADCK1 ADGRE1 ADGRE2 ADGRG3 ADGRG6 ADM ADORA2A ADRA2C AFAP1L2 AGAP1 AGXT AICDA AIG1 AK1 AKAP12 AKAP3 AKR7L ALAS2 ALCAM ALDH1L2 ALDH2 ALOX15B ALOX5 ALOX5AP ANKH ANKMY1 ANKRD22 ANKRD29 ANKRD55 ANKRD9 ANOS1 ANPEP APOE APP AQP9 AREG ARG1 ARHGAP24 ARL11 ARL4A ARSG ASAH1 ASAP2 ASTL ATG9B ATP1B1 ATP5IF1 ATP6V1E2 ATP6V1G3 ATP9A ATXN1 AURKB AVP AZU1 B3GNT5 B4GALT5 B4GALT6 BACE2 BAIAP2L2 BAMBI BATF BCAR3 BCL2A1 BCL2L2 BCL3 BHLHE41 BLVRB BMP1 BMX BTBD3 BTG3 C11orf42 C1QA C1QC C1QL2 C1QTNF6 C1orf162 C2 C4BPA C4orf33 C5AR2 C9orf152 CA1 CA2 CA4 CADM1 CALD1 CAMK1 CARMIL1 CASP1 CBFA2T3 CBR3 CCBE1 CCDC138 CCIN CCL17 CCL2 CCL20 CCL22 CCL23 CCL3L1 CCL4 CCL8 CCR2 CCR8 CD101 CD180 CD209 CD24 CD274 CD300LB CD300LF CD34 CD46 CD59 CD68 CD93 CDA CDC25C CDC42EP2 CDC50B CDCA3 CDCP1 CDH13 CDH2 CDH22 CDK20 CDK3 CDR2L CDS1 CEBPA CEBPB CEBPE CECR2 CEL CEMIP CENPE CFD CH25H CHAC1 CHI3L1 CHI3L2 CHRNA2 CHST3 CIB2 CKAP2L CLEC1B CLEC2B CLEC5A CLEC7A CLIP2 CLIP4 CLU CNRIP1 CNTFR COL4A1 COL5A1 COL6A2 COL8A2 CORO2B CPXM2 CR2 CREB3L3 CRISPLD2 CRYZ CSDC2 CSF1R CSF2 CSF3 CTSL CTSZ CXCL13 CXCL2 CXCL8 CXCL9 CXCR4 CYB561 CYP1A1 CYP2D6 CYP4F22 CYSLTR1 CYSLTR2 DAB2 DCSTAMP DDAH1 DDX3X DDX60 DECR1 DEMA1 DEPTOR DET1 DGKH DLGAP5 DLL1 DMTN DMXL2 DNAJC8 DNER DNMT3L DPEP2 DPPA5 DTX4 DUSP1 DUSP4 DZIP3 E2F8 EBI3 ECE1 EDAR EDN1 EDNRB EEIG2 EFCAB6 EFHC1 EFNA2 EFNB2 EGFL7 EGR2 EHF EHHADH EIF1AX EIF4E1B ELL2 ELOVL3 EMID1 ENPP1 ENPP2 ENTPD1 ENTPD7 ENTREP1 EPAS1 EPB41L3 EPB42 EPHX3 EPX EREG ERG ERP27 ERVW-1 ETV1 ETV7 F13A1 F3 F5 FABP6 FABP7 FAM124A FAM149A FAM20A FASLG FCER1A FCGR1A FCRL1 FCRL4 FCRL5 FES FGD2 FGD5 FILIP1L FJX1 FLT1 FLYWCH1 FLYWCH2 FN1 FNDC5 FOLR1 FOLR2 FOS FOXRED2 FRMD3 FRMPD4 FURIN FXYD3 FZD5 G0S2 GALM GALNT3 GALNTL5 GAREM1 GAS2L3 GATA1 GATA2 GBP1 GBP2 GBP4 GCK GDF15 GFPT1 GFRA3 GIMAP2 GLIS1 GLTPD2 GMPR GNAI1 GNG11 GNG7 GNLY GP1BB GP6 GPR34 GPR37 GPRIN1 GPX3 GRHL3 GTSF1 GUCY1B1 H2AC13 H2BC18 H2BC9 HAL HBE1 HBEGF HBM HBZ HEBP1 HEMGN HGF HHEX HID1 HIP1 HK3 HLX HNF4A HNMT HOMER2 HOPX HPSE HRH2 HS6ST1 HSBP1L1 HSPA2 HTR2A HTR7 HTRA1 HYCC2 IDO1 IER3 IFIT2 IFIT3 IFIT5 IGF1 IGSF3 IGSF8 IL10 IL12A IL12RB2 IL13RA2 IL17F IL18 IL18RAP IL19 IL1A IL1B IL1R1 IL1R2 IL1RAP IL20 IL22RA2 IL23R IL2RA IL33 IL4I1 IL6 IL7 INHBA INSIG1 IRAK1BP1 IRAK2 IRAK3 IRF1 IRS1 ISCA1 ISG20 ISOC1 ITGAD ITGAE ITM2A JAML JCHAIN KCNE3 KCNH2 KCNIP1 KCNJ15 KCNK13 KCNT1 KCP KIF11 KIF15 KIF20A KIFC3 KIRREL1 KIT KL KLF4 KLF5 KLHL3 KLHL4 KLHL42 KNL1 KREMEN1 KRT23 LAG3 LAMB1 LAPTM4B LCN2 LIF LIPA LIPG LMO3 LPAR1 LRATD1 LRFN3 LRRK2 LST1 LUZP1 LYSMD2 LYZ MAB21L4 MAFF MAGED4B MAGIX MARCKS MARCO MCF2L MED14 MEF2C MEFV MEIS3 MESP2 MFSD2B MFSD6L MGP MITF MKS1 MLLT1 MMP13 MMP14 MMP2 MMP9 MOCOS MPEG1 MPO MPP1 MRAS MRC2 MS4A2 MS4A4A MS4A7 MSC MSR1 MTFR2 MTUS2 MXD1 MYBPH MYCL MYO10 MYO7A MZB1 NAAA NCOA4 NDRG4 NEBL NEURL1 NFE2 NFE2L3 NFKBIA NFKBIZ NHSL3 NLRP12 NME4 NOS3 NOSTRIN NR0B1 NRP1 NT5DC1 NT5DC4 NTN1 NTS NUAK1 NUGGC NYAP2 OAS1 OCIAD2 ODF2L OGN OLFM1 OLR1 OPRK1 OSBPL5 OSM P2RX4 P2RY13 P4HA2 PADI2 PADI4 PAK6 PALLD PAMR1 PAPSS2 PAQR5 PBK PBX1 PDE7B PDGFA PDPN PDZD4 PEAK3 PECR PELI2 PF4 PFAS PFKFB3 PHLDA1 PHLDA2 PHOSPHO1 PIK3R6 PIM2 PIP5K1B PKD2 PKIG PLA1A PLA2G2D PLAC9 PLAG1 PLAU PLAUR PLB1 PLBD1 PLD1 PLD3 PLEK PLK2 PLPP7 PLS3 PLTP PLXNA1 PLXNC1 PMAIP1 PMEPA1 PNP POLR3G PORCN POU6F1 PPARG PPM1J PPP1R11 PPP1R14A PPP1R15A PPP1R36 PRDM8 PRDX2 PRKAR2B PRNP PRSS23 PRSS55 PRTN3 PRXL2A PSAP PSAT1 PSTPIP2 PTGES PTGS2 PVR PYY QSOX1 RAB19 RAB38 RAB42 RAB44 RAE1 RAI14 RAMP1 RARRES1 RASGRP3 RBM20 RCAN1 RCN1 RCVRN RELL1 RETN RGCC RGS17 RGS18 RHAG RHBDL1 RHBDL2 RHCG RHNO1 RND1 RND3 RNF128 RNF150 RNF152 RNF19B RPS6KA2 RPS6KL1 RRH S100A12 S100A8 S100A9 S100Z SAA1 SAA4 SCD SCIN SCN2B SCN4A SCN4B SDC2 SDC3 SDS SELENBP1 SELENOP SEMA3C SEPTIN8 SERINC2 SERPINB10 SERPINB2 SERPINB8 SERPINE2 SERPINH1 SFXN3 SGO1 SGPP2 SH2D1B SH3BGRL2 SIDT1 SIGLEC1 SIGLEC5 SLAMF9 SLC16A14 SLC16A6 SLC16A7 SLC17A7 SLC18A1 SLC1A5 SLC25A39 SLC25A41 SLC27A6 SLC29A3 SLC2A3 SLC37A2 SLC38A9 SLC39A14 SLC41A2 SLC46A3 SLC47A1 SLC4A1 SLC5A3 SLC7A8 SLC8B1 SLCO2B1 SLPI SMAD6 SMIM30 SNAI2 SNCG SNX9 SOCS1 SOD2 SPA17 SPINK4 SPNS3 SPP1 SPRED3 SRPK3 STAP2 STEAP4 STK32B STOM STX3 STXBP1 STXBP4 SULF1 SULT1C4 SULT2B1 SYCP2 SYNPO2 SYT6 TACC2 TAL1 TBATA TBKBP1 TCEAL2 TCN1 TEAD3 TEX12 TGFA TGFB3 TGFBI TGM2 TGM3 THBD TIMP1 TLR10 TLR6 TLR7 TLR8 TMCC2 TMEM120B TMEM144 TMEM151B TMEM158 TMEM171 TMEM176A TMEM176B TMEM273 TMEM51 TMEM54 TMEM86A TMEM86B TMEM98 TMPRSS4 TMSB15A TMTC2 TNF TNFAIP3 TNFAIP6 TNFRSF21 TNFRSF4 TNFRSF8 TNFRSF9 TNFSF11 TNFSF13B TNFSF15 TNNI1 TNS3 TNS4 TOM1L1 TOP2A TP53BP2 TPCN2 TRAF3IP2 TRAF4 TREM1 TREM2 TREML1 TRIM10 TRIM15 TRIM58 TRNP1 TSKU TSLIG3C TSPAN12 TSPAN2 TSPAN33 TSPAN4 TSPOAP1 TTC9 TTYH2 TUBA1C TUBB1 TUBB4A TUBB6 TWIST1 TXNRD1 UBD UCHL1 ULBP1 UPB1 UPK1B USP31 USP9Y VCAM1 VCAN VNN2 VPREB1 VWA5A VXN WFDC1 WNK2 WNT10B WNT5A WNT7B XDH XKRX ZBTB32 ZC3H12C ZDHHC1 ZFHX3 ZFP3 ZFP57 ZMYND15 ZNF114 ZNF132 ZNF133 ZNF23 ZNF275 ZNF385A ZNF503 ZNF541 ZNF555 ZNF678 ZNF697 ZNF804A
Column: supp_g3.116.028290_TableS7.xlsx-Sheet1-Unnamed_3
Caption: Supplemental Material

Genes (810): A2M ABCC3 ABCG1 ABHD17C ABL2 ABTB2 ACCS ACKR3 ACKR5 ACP3 ACSL1 ACSS3 ACTA2 ACVR2B ADAM28 ADAP2 ADCK1 ADGRE1 ADGRE2 ADGRG3 ADGRG6 ADM ADORA2A ADRA2C AFAP1L2 AGAP1 AGXT AICDA AIG1 AK1 AKAP12 AKAP3 AKR7L ALAS2 ALCAM ALDH1L2 ALDH2 ALOX15B ALOX5 ALOX5AP ANKH ANKMY1 ANKRD22 ANKRD29 ANKRD55 ANKRD9 ANOS1 ANPEP APOE APP AQP9 AREG ARG1 ARHGAP24 ARL11 ARL4A ARSG ASAH1 ASAP2 ASTL ATG9B ATP1B1 ATP5IF1 ATP6V1E2 ATP6V1G3 ATP9A ATXN1 AURKB AVP AZU1 B3GNT5 B4GALT5 B4GALT6 BACE2 BAIAP2L2 BAMBI BATF BCAR3 BCL2A1 BCL2L2 BCL3 BHLHE41 BLVRB BMP1 BMX BTBD3 BTG3 C11orf42 C1QA C1QC C1QL2 C1QTNF6 C1orf162 C2 C4BPA C4orf33 C5AR2 C9orf152 CA1 CA2 CA4 CADM1 CALD1 CAMK1 CARMIL1 CASP1 CBFA2T3 CBR3 CCBE1 CCDC138 CCIN CCL17 CCL2 CCL20 CCL22 CCL23 CCL3L1 CCL4 CCL8 CCR2 CCR8 CD101 CD180 CD209 CD24 CD274 CD300LB CD300LF CD34 CD46 CD59 CD68 CD93 CDA CDC25C CDC42EP2 CDC50B CDCA3 CDCP1 CDH13 CDH2 CDH22 CDK20 CDK3 CDR2L CDS1 CEBPA CEBPB CEBPE CECR2 CEL CEMIP CENPE CFD CH25H CHAC1 CHI3L1 CHI3L2 CHRNA2 CHST3 CIB2 CKAP2L CLEC1B CLEC2B CLEC5A CLEC7A CLIP2 CLIP4 CLU CNRIP1 CNTFR COL4A1 COL5A1 COL6A2 COL8A2 CORO2B CPXM2 CR2 CREB3L3 CRISPLD2 CRYZ CSDC2 CSF1R CSF2 CSF3 CTSL CTSZ CXCL13 CXCL2 CXCL8 CXCL9 CXCR4 CYB561 CYP1A1 CYP2D6 CYP4F22 CYSLTR1 CYSLTR2 DAB2 DCSTAMP DDAH1 DDX3X DDX60 DECR1 DEMA1 DEPTOR DET1 DGKH DLGAP5 DLL1 DMTN DMXL2 DNAJC8 DNER DNMT3L DPEP2 DPPA5 DTX4 DUSP1 DUSP4 DZIP3 E2F8 EBI3 ECE1 EDAR EDN1 EDNRB EEIG2 EFCAB6 EFHC1 EFNA2 EFNB2 EGFL7 EGR2 EHF EHHADH EIF1AX EIF4E1B ELL2 ELOVL3 EMID1 ENPP1 ENPP2 ENTPD1 ENTPD7 ENTREP1 EPAS1 EPB41L3 EPB42 EPHX3 EPX EREG ERG ERP27 ERVW-1 ETV1 ETV7 F13A1 F3 F5 FABP6 FABP7 FAM124A FAM149A FAM20A FASLG FCER1A FCGR1A FCRL1 FCRL4 FCRL5 FES FGD2 FGD5 FILIP1L FJX1 FLT1 FLYWCH1 FLYWCH2 FN1 FNDC5 FOLR1 FOLR2 FOS FOXRED2 FRMD3 FRMPD4 FURIN FXYD3 FZD5 G0S2 GALM GALNT3 GALNTL5 GAREM1 GAS2L3 GATA1 GATA2 GBP1 GBP2 GBP4 GCK GDF15 GFPT1 GFRA3 GIMAP2 GLIS1 GLTPD2 GMPR GNAI1 GNG11 GNG7 GNLY GP1BB GP6 GPR34 GPR37 GPRIN1 GPX3 GRHL3 GTSF1 GUCY1B1 H2AC13 H2BC18 H2BC9 HAL HBE1 HBEGF HBM HBZ HEBP1 HEMGN HGF HHEX HID1 HIP1 HK3 HLX HNF4A HNMT HOMER2 HOPX HPSE HRH2 HS6ST1 HSBP1L1 HSPA2 HTR2A HTR7 HTRA1 HYCC2 IDO1 IER3 IFIT2 IFIT3 IFIT5 IGF1 IGSF3 IGSF8 IL10 IL12A IL12RB2 IL13RA2 IL17F IL18 IL18RAP IL19 IL1A IL1B IL1R1 IL1R2 IL1RAP IL20 IL22RA2 IL23R IL2RA IL33 IL4I1 IL6 IL7 INHBA INSIG1 IRAK1BP1 IRAK2 IRAK3 IRF1 IRS1 ISCA1 ISG20 ISOC1 ITGAD ITGAE ITM2A JAML JCHAIN KCNE3 KCNH2 KCNIP1 KCNJ15 KCNK13 KCNT1 KCP KIF11 KIF15 KIF20A KIFC3 KIRREL1 KIT KL KLF4 KLF5 KLHL3 KLHL4 KLHL42 KNL1 KREMEN1 KRT23 LAG3 LAMB1 LAPTM4B LCN2 LIF LIPA LIPG LMO3 LPAR1 LRATD1 LRFN3 LRRK2 LST1 LUZP1 LYSMD2 LYZ MAB21L4 MAFF MAGED4B MAGIX MARCKS MARCO MCF2L MED14 MEF2C MEFV MEIS3 MESP2 MFSD2B MFSD6L MGP MITF MKS1 MLLT1 MMP13 MMP14 MMP2 MMP9 MOCOS MPEG1 MPO MPP1 MRAS MRC2 MS4A2 MS4A4A MS4A7 MSC MSR1 MTFR2 MTUS2 MXD1 MYBPH MYCL MYO10 MYO7A MZB1 NAAA NCOA4 NDRG4 NEBL NEURL1 NFE2 NFE2L3 NFKBIA NFKBIZ NHSL3 NLRP12 NME4 NOS3 NOSTRIN NR0B1 NRP1 NT5DC1 NT5DC4 NTN1 NTS NUAK1 NUGGC NYAP2 OAS1 OCIAD2 ODF2L OGN OLFM1 OLR1 OPRK1 OSBPL5 OSM P2RX4 P2RY13 P4HA2 PADI2 PADI4 PAK6 PALLD PAMR1 PAPSS2 PAQR5 PBK PBX1 PDE7B PDGFA PDPN PDZD4 PEAK3 PECR PELI2 PF4 PFAS PFKFB3 PHLDA1 PHLDA2 PHOSPHO1 PIK3R6 PIM2 PIP5K1B PKD2 PKIG PLA1A PLA2G2D PLAC9 PLAG1 PLAU PLAUR PLB1 PLBD1 PLD1 PLD3 PLEK PLK2 PLPP7 PLS3 PLTP PLXNA1 PLXNC1 PMAIP1 PMEPA1 PNP POLR3G PORCN POU6F1 PPARG PPM1J PPP1R11 PPP1R14A PPP1R15A PPP1R36 PRDM8 PRDX2 PRKAR2B PRNP PRSS23 PRSS55 PRTN3 PRXL2A PSAP PSAT1 PSTPIP2 PTGES PTGS2 PVR PYY QSOX1 RAB19 RAB38 RAB42 RAB44 RAE1 RAI14 RAMP1 RARRES1 RASGRP3 RBM20 RCAN1 RCN1 RCVRN RELL1 RETN RGCC RGS17 RGS18 RHAG RHBDL1 RHBDL2 RHCG RHNO1 RND1 RND3 RNF128 RNF150 RNF152 RNF19B RPS6KA2 RPS6KL1 RRH S100A12 S100A8 S100A9 S100Z SAA1 SAA4 SCD SCIN SCN2B SCN4A SCN4B SDC2 SDC3 SDS SELENBP1 SELENOP SEMA3C SERINC2 SERPINB10 SERPINB2 SERPINB8 SERPINE2 SERPINH1 SFXN3 SGO1 SGPP2 SH2D1B SH3BGRL2 SIDT1 SIGLEC1 SIGLEC5 SLAMF9 SLC16A14 SLC16A6 SLC16A7 SLC17A7 SLC18A1 SLC1A5 SLC25A39 SLC25A41 SLC27A6 SLC29A3 SLC2A3 SLC37A2 SLC38A9 SLC39A14 SLC41A2 SLC46A3 SLC47A1 SLC4A1 SLC5A3 SLC7A8 SLC8B1 SLCO2B1 SLPI SMAD6 SMIM30 SNAI2 SNCG SNX9 SOCS1 SOD2 SPA17 SPINK4 SPNS3 SPP1 SPRED3 SRPK3 STAP2 STEAP4 STK32B STOM STX3 STXBP1 STXBP4 SULF1 SULT1C4 SULT2B1 SYCP2 SYNPO2 SYT6 TACC2 TAL1 TBATA TBKBP1 TCEAL2 TCN1 TEAD3 TEX12 TGFA TGFB3 TGFBI TGM2 TGM3 THBD TIMP1 TLR10 TLR6 TLR7 TLR8 TMCC2 TMEM120B TMEM144 TMEM151B TMEM158 TMEM171 TMEM176A TMEM176B TMEM273 TMEM51 TMEM54 TMEM86A TMEM86B TMEM98 TMPRSS4 TMSB15A TMTC2 TNF TNFAIP3 TNFAIP6 TNFRSF21 TNFRSF4 TNFRSF8 TNFRSF9 TNFSF11 TNFSF13B TNFSF15 TNNI1 TNS3 TNS4 TOM1L1 TOP2A TP53BP2 TPCN2 TRAF3IP2 TRAF4 TREM1 TREM2 TREML1 TRIM10 TRIM15 TRIM58 TRNP1 TSKU TSLIG3C TSPAN12 TSPAN2 TSPAN33 TSPAN4 TSPOAP1 TTC9 TTYH2 TUBA1C TUBB1 TUBB4A TUBB6 TWIST1 TXNRD1 UBD UCHL1 ULBP1 UPB1 UPK1B USP31 USP9Y VCAM1 VCAN VNN2 VPREB1 VWA5A VXN WFDC1 WNK2 WNT10B WNT5A WNT7B XDH XKRX ZBTB32 ZC3H12C ZDHHC1 ZFHX3 ZFP3 ZFP57 ZMYND15 ZNF114 ZNF132 ZNF133 ZNF23 ZNF275 ZNF385A ZNF503 ZNF541 ZNF555 ZNF678 ZNF697 ZNF804A
Column: supp_g3.116.028290_TableS7.xlsx-Sheet1-Unnamed_6
Caption: Supplemental Material

Paper: PMC4856078
